Source: Rummagene, which extracts columns of genes from supplementary tables. Genes are given as human symbols even where the study used another organism, and not in the table's order.

Genes (11): GSDMA GSDMB GSDMC GSDMD GSDME IFI16 NLRC4 NLRP12 NLRP3 NLRP6 NLRP9
Column: fimmu-11-592622.nxml--Summary_of_the_deficiencies_of_inflammasome_components
Caption: from humans. The deficiency of proteins in dogs, cats and tigers was summarized in **Table 3**  The deficiencies of key components of inflammasome pathway in dogs, cats, and tigersComponentASCCaspase1NLRNLRP3NLRP6NLRP9NLRP12NLRC4PYHINIFI16GSDMGSDMBGSDMCGSDMDGSDME

Paper: PMC7876337
